Paper: PMC12864104
Gene lists read by software from the paper's tables and supplementary files (Rummagene). Names were converted to human gene symbols, whatever the organism studied; row order is not kept.

Column: fonc-15-1690414.nxml-Table_1-Cell_line
Genes (8): ARHGAP35, EWSR1, JAK1, KDR, PARP4, PDGFRB, PIM1, PRF1
